Source: Rummagene, which extracts columns of genes from supplementary tables. Genes are given as human symbols even where the study used another organism, and not in the table's order.

Genes (147): ABCB1, ABHD1, ABI3, ADAMTS18, ADAMTS8, ADCY3, AKAP3, ALDH3A1, APEX1, APOB, AQP10, ATF4, ATP7A, BCL2A1, BDP1, BRCA2, BRPF3, CASR, CCRL2, CD226, CDH26, CDK13, CDKN1A, CENPF, CEP85, CFH, CHIT1, CIMIP1, CNOT9, CRACR2A, CTCFL, DGKG, DIDO1, DISP2, DMAC2, DMXL2, DNAH11, ECH1, EDNRB, EGF, ENDOD1, EP300, ESCO1, ETAA1, FBXO30, FCGBP, FHL5, FLG, FLG2, FMR1NB, GGCX, GIMAP6, HSD17B3, IFT172, IFT88, ITGB7, KDM4B, KIF11, KRT37, KRT71, LAMA1, LAMB4, LHCGR, LINS1, LNX2, LRIF1, LZTS2, MACF1, MAD1L1, MAN2B1, MANBA, MBD4, MDN1, MKI67, MLH1, MMP7, MPHOSPH10, MRPL38, MUC5B, MYCBP2, MYCBPAP, MYH15, MYOC, MYOM3, NAPSA, NEDD4, NGF, NLRP12, NOB1, NUDT8, OGFOD1, OR4D1, OR7A10, OSCP1, P3H1, PCDHA7, PCDHB10, PCDHB3, PCDHGB2, PDE5A, POLA1, POMT2, PREX1, PRM2, PSKH2, PTPRQ, PXMP4, QRICH2, RAD23B, RBM19, RINT1, RP1, SBNO1, SDK1, SELPLG, SEMG1, SEMG2, SETX, SIPA1L2, SLC16A7, SLC26A3, SLC7A4, SMR3A, SNX19, SRRM1, SRSF4, SYNE1, TBC1D2, TECTA, THBS1, THSD7A, TIMELESS, TMEM132D, TTC5, TULP1, TYK2, UNC93A, UPK1A, UQCC5, VPS13B, WDR62, ZBTB7B, ZDHHC4, ZFR, ZKSCAN3, ZNF287, ZNF446
Column: pone.0165878.s001.xlsx-somatic_cosmic_hit_list-Gene
Caption: 272 mutations in 250 genes were common with those reported in COSMIC database (see **S1 Table**)  List of somatic mutations in common with COSMIC database(XLSX)  Click here for additional data file

Paper: PMC5102491
